Gene lists read by software from the paper's tables and supplementary files (Rummagene). Names were converted to human gene symbols, whatever the organism studied; row order is not kept.

Genes (13): AGMAT, AZIN2, GAPDH, ODC1, SDHA, SLC1A4, SLC2A1, SLC2A3, SLC2A5, SLC2A8, SLC6A9, SLC7A1, SLC7A2
Column: 40104_2021_567_MOESM4_ESM.docx-0-Supplementary_Table_1_Primers_used_for_real-time_qPCR
Caption: of expression of mRNAs encoding for genes of interest. Primer sequences are listed in **Supplementary Table 1**  Additional file 4: Supplementary Table 1. Primers used for real-time qPCR

Paper: PMC8028684
